Source: Rummagene, which extracts columns of genes from supplementary tables. Genes are given as human symbols even where the study used another organism, and not in the table's order.

Genes (141): A2M, A2ML1, ACP3, ACTB, ACTC1, ACTG1, ACTN4, AHNAK, ALDOA, ALOX12B, AMY2B, ANXA1, ANXA2, APOA1, ARG1, ASAH1, ASPRV1, AZGP1, BLMH, BPIFA1, BPIFB1, C3, CALML3, CALML5, CAPN1, CASP14, CAT, CDSN, CFL1, CLU, CPA4, CRNN, CSTA, CTSD, DCD, DMBT1, DSC1, DSC3, DSG1, DSP, ECM1, EEF1A1, EEF2, EIF6, ENO1, EPPK1, FABP5, FGA, FGB, FGG, GAPDH, GGCT, GGH, GSDMA, GSTP1, H2AC14, H2BC17, H4C1, HAL, HBA1, HBB, HP, HPX, HSPA1B, HSPA5, HSPB1, IDE, IGL, IL36G, JCHAIN, JUP, KLK7, KPRP, LCN1, LDHA, LGALS7, LMNA, LTF, LYZ, MUC5B, MYH9, NCCRP1, ORM1, PEBP1, PIGR, PIP, PKM, PKP1, PLBD1, PNP, POF1B, PRDX1, PRDX2, PRH1, PSMA2, PSMA3, PSMA5, PSMA6, PSMA7, PSMB1, PSMB3, PSMB5, RNASE7, S100A14, S100A16, S100A7, S100A8, S100A9, SBSN, SCGB2A1, SDR9C7, SERPINA1, SERPINA12, SERPINA3, SERPINB12, SERPINB13, SERPINB2, SERPINB3, SERPINB4, SERPINB7, SFTPA1, SFTPB, TAGAP, TF, TGM1, TGM3, TGM5, TKT, TOLLIP, TPI1, TPM3, TPP1, TTR, TUBA1C, TUBB2B, TXN, UBA52, VCL, YOD1, YWHAZ, ZG16B
Column: 12014_2023_9403_MOESM2_ESM.docx-0-Gene_names
Caption: well to our findings, particularly for the six most abundant proteins in all samples [**2**]  Additional file 2: Table S1. LC-MS/MS identified proteins with their statistical differences. Summary of all comparisons between PCR-verified COVID-19 infection (COV-POS), PCR-negative patients with respiratory symptoms (COV-NEG) and healthy controls (HCO) and their adjusted p-value (ANOVA q-value) and Andromeda score from the MaxQuant search engine

Genes (23): ACTN4, APOA1, ARG1, CAPN1, CASP14, CAT, DSC3, EPPK1, HP, IGL, ORM1, PIGR, PKP1, PLBD1, PSMA3, S100A14, SERPINA1, SFTPB, TF, TGM1, TXN, VCL, ZG16B
Column: 12014_2023_Article_9403.nxml--Gene_names
Caption: identified proteins were quantified with label free quantification (LFQ) of exhaled particles. In total **2**  Significantly differentially expressed proteinsCOV-POSIGHG1IGKCORM1SFTPBTFIGHA1CASP14EPPK1CAPN1IGLC6APOA1CATDSC3VCLPKP1TGM1PSMA3ZG16BARG1SERPINA1ACTN4S100A14TXNPIGRHPPLBD1

Paper: PMC10040313
